Paper: PMC8716554
Source: Rummagene, which extracts columns of genes from supplementary tables. Genes are given as human symbols even where the study used another organism, and not in the table's order.

Column: Table_1.xlsx-pBTM-sscrofa_homolog_associated_gene_name
Caption: Click here for additional data file
Genes (2401): PILRA DUSP3 HHEX GPR137B SNRPA IL5RA COL23A1 TSPAN33 FGD4 LRRTM4 TLE4 RNF24 FIGNL1 GPR87 IL1R1 IER3 STX1A CENPO DTL ITPRIPL2 TTC1 PSMB10 FOS CD177 RGS1 ETV1 GMPS COL4A5 LRG1 DEAF1 CALML4 SIRPA ACVR1C IL12RB1 CCNC EXO1 NOP56 ADAP2 TTLL9 NIBAN3 IMPA2 TSPAN15 AOAH ZAP70 FBN1 TLR4 IL17RB TMEM47 ACIN1 SUV39H1 P2RY14 SH2D1A ITGA4 DGKZ IRAK3 ITGB2 LRP2 AGPAT3 NDUFA8 PLEKHG1 PDGFA CENPN SLC13A1 NAV1 ITGB8 MEF2C CRTAM TNF SCAI PNPLA6 MIER3 SCN3A DCLRE1A MARCHF3 SLC43A2 CCDC34 SLC25A46 MPP1 CCNB1 CLPTM1L NCAPH IL17A ZNF189 TRIM25 ITGAX GOLM2 CMPK1 KLF8 CLTRN NR1H4 CASP1 CENPA EHD3 APEH ATG4C ENPP5 NBEAL2 TNFSF13B COPS5 LRRK2 WNT11 LAT2 CD40 CHAF1B SLC35A1 SLC44A5 RHOU CTNNA1 APCDD1 BRD2 TINAG ZNF503 CHIT1 SLC25A21 IL23A PKIA ARHGEF4 COL1A2 PPP1R3A CLPTM1 RTN1 CD93 CCL20 THBD DOCK4 DTX3 ECT2 PSEN2 PCDHB15 EXOSC3 EPCAM NUF2 TENT5A MAP2K7 REL ALAD ADCY9 KCNQ1 HOXB5 RPA1 GALNT6 SLC22A11 ACAP1 C3 RMI1 IL18RAP GABRA5 BUB3 DES SYNPO2 CSK CCT3 CCNE2 AIF1 PXDN FCN1 ATP7B HEPH LBR DUSP4 PRKCQ MIF DHCR24 CD9 UBE2C FEV FHL2 TRAT1 ICOS IL18 GRHL2 KCNC3 PHTF2 KIF14 ERRFI1 TFAP2A P2RY13 THEMIS SPP1 MAD1L1 CSE1L EGFR STAG2 STEAP3 CCL2 LGALS4 RB1 AGXT2 ATP8B4 RASSF4 ELOVL6 NCF1 CPNE2 PRKAR1B TBX21 CCNE1 CXCL11 LAT USP1 XK HVCN1 SELL ACMSD SSPN MFAP2 CUL5 FFAR2 UBE2M HTR3B OLR1 PLEK CHI3L1 SNRPF AHSP TIE1 HMGCS2 SLC7A7 FAM135A NRBP1 NUP85 HK3 ITGB5 ICAM2 ZNF700 FAM43A NOG PDGFRA CLDN4 SGMS2 MS4A1 PPP1CA SHANK3 TIMP1 IQGAP3 ACTR6 TGFB1I1 ACTN4 CSF3R PAQR9 MAP2K6 RP2 FUT7 SLC12A1 ITK SYT2 GLCE ZC3H12D LDB2 HOXB4 ALDH6A1 PCNA LBX1 GNAI2 ABCB6 GEM GRIA4 CD163 BHMT2 PREPL NAE1 RNF11 ANLN CD3D AURKAIP1 ALDH1A1 CD80 COLEC12 GRID2 PPP1CC GPS1 CDK1 IREB2 TAS2R10 GPR35 PDE6D SGMS1 KRT20 COX7B POP5 ARHGAP15 MYO1A DBF4 TAF5 CLDND1 POLR2E P4HA2 DOK3 LRFN4 GP1BB CDC50A TREM1 CDH11 MAPK14 MXRA8 MLLT3 CAV1 SIT1 EHF PRR15L CMPK2 DGAT2 PEX5L IFNG PLCB2 PRKCG PTGER2 DPF3 BLK ABCA1 BLM ACSL4 CSF3 SEMA4B CLCA4 PRRG4 PSMA6 C1S GNB4 ARHGAP5 CDCA3 ALPL DEF6 METTL5 FCER1A ARHGDIB HOXA11 COL5A2 DCN IGF1 CLDN7 CYP3A5 USP16 BET1 AHCTF1 TIMELESS SSBP1 GBF1 NDUFB6 IGFBP3 ITGAV S100A9 MCM8 TLN1 MXD1 HTR1E CPOX CCDC22 NUP62 SLC49A4 SNX14 FZD8 COPB2 ADNP RBMX SLC12A2 TCHP TRHDE ADCY1 ADAMTS12 CD79B PIK3R5 GINS1 AVL9 VPS41 IFI6 F2RL1 ASAP2 CLDN23 ADAM28 HERC5 CLEC7A GRIN2B ANTXR1 BCL2L14 WDR76 ESPL1 SRM GLT1D1 XPO6 SLC46A2 CD2AP VASP ACSL1 GET3 TAF9 ATF1 CLEC14A GCA NPY1R NR4A3 FBP1 GFI1 CACNA1F C1R PGD SLC24A1 FLRT2 AVPR1A ATP10D CALCRL C11orf87 PAN2 LY75 PTPN4 CCL21 REEP1 PBK NFKBID SLC2A6 BRIP1 GREB1 SLC41A2 VSIG10 KIF2C EPB42 FERMT1 PPP2R1A TK1 FOXO1 ACSM5 RBM47 CD52 COX6A1 AKAP12 HOXB13 OSBPL1A SGCE ASPA CXCR5 ATP11C BTK TRPC7 KCNJ15 EIF3K SLCO4C1 TMEM64 MEOX2 NR1H2 NDUFS3 ZPBP PDGFRL GPX2 TMEFF2 DYSF PRKCB GPBAR1 EVI2B CLEC11A MOGAT2 SLAMF8 CCL1 NOX1 ALCAM AGL NRGN VNN1 KCNE3 TPX2 FOXA3 CREBBP FABP7 RRM1 NFKB2 MBOAT2 NLGN1 KIFC1 PALLD CARD9 GNLY MUC13 RUVBL1 CLIC3 PARP9 PCOLCE AZU1 ARL4C ITGA7 CHST15 RGL1 GTF2H1 EXOC1 STRN3 IRF4 SPNS3 CXCL10 PFKFB4 ANKRD34C TNIP3 ANXA1 STRADB LAPTM5 E2F7 RNF170 EIF3G GIPC2 SUCLG1 GMDS PLXNB2 SMARCA5 TMTC2 MANSC1 DENND1B TRAF3IP3 JAM2 ATP5ME SEMA5B RNF144A ZNF367 NTF3 JAM3 SPC24 EIF2S1 FECH NINJ1 MEA1 MNX1 TJP3 AGMAT GOPC DIPK1B TNC VDR SLC24A2 NT5E GIMAP1 SLC35B3 CD34 ADAM7 SMAD1 COL3A1 EIF4G1 STXBP3 CRABP2 CPVL EIF2B3 IGSF6 LTBP2 GABRE SRPX LY86 TNFSF13 PKMYT1 PRKCZ UBASH3A RBL2 FSTL1 COX5A PPP2R5C IFI35 SLC5A4 CFI BDP1 CAND1 FGL2 ZNF623 G3BP2 GPR84 AURKB SLC22A4 SEMA6A SATB2 GABRB1 CAMK1 PIP5K1B RARA APLP2 CDK6 GNG11 HOXB6 E2F1 PECAM1 TACR3 CPPED1 NFAM1 TCF19 EDN1 CTSH HOXA5 DEPP1 ANKRD44 PMS1 CCT5 EGR3 GADD45B SLC31A2 UBA3 LRRC19 RNF111 ABLIM3 RASSF7 NMBR PFAS TWIST1 CTSS MFSD1 PCDHB4 MAZ DOK2 FRZB HMG20B CCL14 NOD2 PSMC6 TMEM45B CD28 MAL2 NDUFB11 HCLS1 EIF2AK2 PARVB BMPR2 IL13RA1 CCR7 SAMSN1 SLC6A13 ANXA5 CENPK TAGAP SLC26A7 PTGIR SULF1 SULF2 PAQR3 S1PR3 EDNRA SIRT1 EFEMP2 FES NUP133 JAG1 ANTXR2 NUP54 VANGL1 ALAS2 CENPI SYNGR1 COL10A1 DAAM2 TLR6 LRRN3 GP5 HMOX1 SULT4A1 ERBB4 CNTNAP3 NDUFS6 GPR18 TLR7 SPAG5 TLR1 SLC26A11 BLVRB GJB2 KLRF1 CLINT1 MPO ITGB3 KCNH2 ASTN1 HIC1 ADCY8 RNF128 HSPG2 ARHGAP6 SLC27A2 TGFB1 LIN28A OBSL1 SPARCL1 PDZRN3 VIL1 NNMT CKAP5 FANCG PLK2 MCCC2 SERPINA1 CCL11 LTBP3 RANBP6 TCL1A FOSB EZH2 PSTPIP1 CUBN SERPINF2 IHH RRAS PTPRR PMEPA1 PPOX TOP2A HM13 PSAP KDR DMXL2 ARFGEF2 MAL ARHGAP29 EFEMP1 NIF3L1 SUCNR1 TRA2A AQP9 SLC6A12 SOS2 PTPN11 PTH2R MAFB ID1 ARAP1 FLT3LG ADAM8 CCDC85B SPC25 TBL3 CD33 STEAP4 SPI1 PLEKHF2 SLPI DOCK2 PAICS IL1RAP FUT4 GJA1 SLC37A3 XCL1 MBOAT7 ELAPOR1 CDC37 TNFSF12 DPYSL2 NR3C2 TPM2 RALY DEPDC1B PRDM8 ATP8A1 SLA F13A1 SDC1 RNF6 CDC20 TPM4 COMP CDC6 GNB2 MORF4L2 IL4I1 DLC1 NEK2 HTR6 PROK2 HOMER3 S100A12 LAG3 RAD21 GPR183 CCT4 SLC4A3 KIAA0513 TAS2R7 TGFBI CCR2 GH1 LMO2 HCK KIF18A SPRY4 SERPINB10 C1orf21 HIF1A PGLYRP1 ARHGEF10L CCNH CCDC150 ITGB6 STK11 MYOF MASTL SLC7A5 HOXB9 CBFA2T3 CDKN3 ETS1 ARSL CISH MELK ESCO2 UQCRC2 LTB4R2 COX7C SLC44A1 SLC38A11 GATA3 SNCA IRF7 HAVCR2 MND1 DPYD BUB1B HOXA10 GPR6 GFRA3 PDCD1LG2 PCSK6 CNOT3 KIF18B MAPK13 OGDH GRIN1 POU2AF1 ADM CLGN LAMB3 MPDZ TBCK PTK2 EDNRB ATIC HMGB2 TMCC3 HACE1 GPNMB KLF5 DENND5B NKAIN4 ANAPC10 USH1C EVI5 SGK1 PTGS1 GUCY1A1 MMP2 MYLK WEE1 CDCA5 ITGAL LOXL2 OLFM4 CCL23 ALPK2 CCRL2 FANCL PML G6PD YAP1 STMN1 SNRPD3 ITGA9 MIOX CDC25A DDT PIK3CG KLF4 ISG15 LAMC1 TP53BP2 DPP4 ARHGAP30 SLC7A8 CD274 NTRK2 CEP120 SCARB2 PHB2 YWHAH MMP9 CEP72 TBXAS1 GALNT14 CPNE1 NLRP12 KLRB1 BOK HOXA7 ECM2 KMO GP9 KIF11 SLC5A8 NCAPD2 ELF3 DRAM1 AMOTL2 SLAMF7 RAD51AP1 STX11 TMC4 WDHD1 MARCO SLC11A1 PLEK2 ABHD12 EPB41L5 SIX5 RAD51C NDUFS7 YBX1 ASF1B ST3GAL6 CAMK4 BTAF1 GHSR NKX2-1 ABCB4 SLC16A14 HBEGF CCL3L1 TXNDC5 F11R TNFAIP6 CEBPE RASAL2 SORT1 PKN1 NDUFA2 MAP3K11 SLC6A15 C1QB LUM GNAI1 ZNF423 ARHGDIA TAP1 FBXL15 CDT1 EPHA3 UQCRB GNA15 MCM6 LAMC2 CST3 NUP42 ROBO2 NELL2 MARCHF1 KIF21A IFIH1 GJC1 SP3 OSCAR MYBL2 CORO2A MARCKS AFF2 VCL CCR10 PKIG CHAC2 ACSL5 ZBP1 KCNJ2 UROD RASGRP4 ZNRF1 NDUFS4 CTLA4 EGR2 ASCL2 ALDH2 HMBS ASGR2 ZWILCH LRP11 EMILIN1 DUSP1 E2F2 SKA1 MFAP4 POSTN LMNB2 VPREB1 SPTAN1 LY96 POR CDC23 GPA33 PTBP2 CPNE5 S1PR5 CBX4 SEC23A COX6C IDO1 PAG1 TIAM1 CCT2 PPARGC1B NIBAN1 CPEB3 KIF20B CCR6 CEP152 NCF2 FCRL3 TFAP2C SPINT1 RSAD2 ANPEP EGR1 KLF12 NFIA SSNA1 TAL1 UXT CLIP4 NPL EGF SLC28A1 CDH17 FOXA2 NAPA CDH5 IL1A MDFIC ATP10B PHLDA2 CEBPD RPS6KA1 TIGIT CD22 TMEM154 GPSM2 ZMYM1 RPA3 CSF2RB TCF7 GRIK3 PDGFD CENPF IL21R NCR1 TUBG1 HHIP FNDC3A VWF EPS8 STK32B RASA2 ATP1B2 UBE2T LSR TNFRSF12A AEBP1 RXRA CKAP2L E2F8 TNFRSF10B IL6 SLC19A2 TSC2 LINGO1 SMC2 NAT8 GPR19 S100A14 DAB2 ADARB1 KIR2DL1 RRM2 DEK PRSS2 UQCR10 TGFBR3 SLC17A6 ATP8B2 CAMK2N1 EIF3H MCM7 DLG4 USP18 LYL1 A2M HESX1 CD79A SLC2A2 UNG ZYX BMP4 GPX1 HAUS3 SPDEF COL11A1 IL33 CLEC12B POLQ OMD E2F5 CXCL12 GNAQ NRIP3 CD8A C1QA BMX MMP8 PRODH2 EIF3D CLDN17 H1-10 NR2F2 CST7 LYZ TMEM158 SLC26A3 PDZK1 FZD5 PKP4 STAP1 CDHR5 FMR1 MEP1A CCL4 NPY SAMD13 HDDC3 SLC40A1 CASP8AP2 OSMR ELOVL7 COX7A2L KLHL14 IL1B IL13RA2 RAP2C ADCYAP1 SIGIRR ABCA8 RANBP2 ADRB2 CD74 NUP205 AVPR2 LHFPL2 MAPK8IP2 DPYS ADAMTS1 IFI30 TLE5 SLC17A3 TXNDC9 SH2D4B SLC26A8 RPS6KB1 HEMGN NPR3 BCL11A NDUFB3 POLD3 RUNX2 WWTR1 BCL2A1 AR TNFAIP8 PPP1R15A TM4SF20 SPTB SPOCK2 CNN1 MMP28 SLCO2B1 CTCF PMP22 SLITRK6 CD53 GNS SERPING1 IL2RG B3GNT5 BHMT SMG6 CDCA7 GART BARD1 CD48 GLYR1 DEPDC1 CD4 STAT1 TRPC3 CD244 RUVBL2 C1QC NUP43 CIITA DERL3 CEP55 MBNL1 CCN2 FGR NUP107 SMPD3 KRTCAP2 CDH3 CTSD GINS2 SCD AURKA NACC2 LBH TLR10 LRRC25 SH2B1 PLA2G4A NDUFA11 DYRK1A MGST1 IL2RA CDCA2 EVX1 EIF3J B3GNT3 CENPM BEX1 CDCA8 GRAP2 NLRP3 PLSCR4 PADI4 RNF17 ASGR1 TBC1D9 PVRIG CD69 TGFB2 FOXN1 ABCC3 GFI1B TRMT11 FCER2 SORBS1 LPCAT2 CD320 CASP2 PTPN6 NR4A1 CHAF1A LGALS12 SLC24A4 PIK3CD TUBE1 SIX4 TGFA LGALS13 FAM3D TNFRSF11A TCERG1 SPOCK3 SCN1A GOLT1B S100A11 OIP5 OGN KCNMB3 ZMYND11 THBS2 NHLH2 KCNA5 SUV39H2 CLEC4A LAMA3 DNM2 CCR5 CLRN3 LCP2 CYBRD1 ITGB7 PDZK1IP1 PSMD14 CCNB2 MEIS2 WASF3 NDC80 MLH1 CNR1 ATP11B PRKAR2B MME FCGRT UQCRQ PLIN5 LLGL2 CHRNB4 FABP1 RNF43 WLS NFKB1 SNRPD2 PIK3C2A CLEC5A LCK CXCR6 GFRA4 ASRGL1 SMARCD3 F2RL3 CCR9 IL10RA UPP1 MAP3K2 JAK3 IL2RB ATAD2 SORCS3 TEK MYD88 CRYBB3 AGTRAP ABCG2 TTK GLT8D2 RHOH COXFA4L3 GZMB GSN C1GALT1C1 TMPO TSHR JMY BAG4 TGM2 KIF20A ESAM KCNK5 CD14 ADD3 IMPA1 RELCH RAD54L MS4A7 TF NCBP2 CYP1B1 DLGAP5 CAD PRTN3 VCAN TCF12 POLR2L PRKCE PTPN7 SAMD3 MTMR11 EHMT2 MAP7D1 SCPEP1 CPNE8 TRIP13 GMIP JPH2 TST PAK1 CCND2 BCAT1 IKZF5 SCP2 FMO3 SOX9 PTCH1 NUSAP1 PFN1 CD38 SFRP4 RGMA PRKCA AMIGO3 TMEM156 OPRM1 CRIM1 GZMM EPHB1 RASGRP1 CIDEC CD86 PRNP SELP SHLD2 ITGB4 NOVA1 CALD1 GALNT3 SLC38A6 NPC2 ATG5 PADI2 PTAFR PIKFYVE ABCA6 TFRC LOXL1 ARRB1 CDX2 CD247 RNF144B PAQR8 ENO2 HRH4 THY1 PPP1R12A PLCB1 CHEK1 HOXA4 ELOVL4 VNN2 VBP1 GHR STIL BIVM NPY5R FBLN1 GPR85 ARG1 ROCK1 CA4 RHOG SPARC RAP1B SIPA1 PLAU POLE2 MYL9 FCER1G HOXC10 TROAP PLK1 MCM3 TRIM29 ATP2C2 IMPDH2 ITPR3 ALDH18A1 IRF8 IKZF1 CTSW EBF1 SNAPC1 CLDN2 SACM1L FYN TPD52 DMD TMOD1 RNF138 ZBTB11 IFITM1 EEF1G TNFRSF4 CD5 CDX1 SERINC5 CADM2 BCL2L1 MAP3K7 CYTIP POLR1B KCND2 CCR3 CCT7 GATA1 GAS2L1 ALDH16A1 SDK2 BBS10 FOXL1 GPR25 HNF4A MYO7B DDX60 UNC93B1 BRI3 SFXN3 CORO1A TMEM51 EREG CACNA2D3 OR12D3 KCNN3 VSNL1 SRP9 KLF1 RNASEH2A GINS4 BLTP1 GAS2L3 FASLG IL18R1 CDA PLA2G7 NASP MAP4K1 CYB5B PCTP IL12RB2 KLF6 NR4A2 CTHRC1 TM2D2 YPEL4 DONSON POPDC3 CSF1R NPDC1 EOMES KLRC1 DACH1 LAMA4 CYC1 CR2 ROPN1L KYNU SMPDL3A CD36 MBNL2 SGTB TSNAX ATP5PO NUP160 HNF1B TANC1 RNF130 ANKH CLEC4E LPGAT1 LMNB1 SLC17A1 POC1A TTR ABCA13 PPP1R9B TAS2R16 MYB FKBP14 CKS2 ITM2A BRCA2 PCDH9 PLN DDC ANGPTL2 TECR NCAM2 CA14 DCK BTBD3 LMOD1 DRD4 QPCT SLC7A11 CDC7 LEF1 CSF2RA TAT IRAG1 RAC2 DHFR FBXW7 TMEM200A HOXD10 CHL1 PTGS2 CD200 CHI3L2 HSD17B4 RHOC CD27 TNFRSF13B TOPBP1 SLC22A2 RFESD GPR15 KLRK1 OSBPL7 CCT8 AXIN2 SNAI2 CTSZ GIMAP8 GM2A SLC6A6 ZMYM2 CDC34 TLK1 ALG6 PSMC2 NDUFA6 GIMAP2 CRY1 BRCA1 CEBPA WDFY3 ABLIM1 TRIB1 UHRF1 PRMT1 ATP2A3 GNG8 MAP3K8 EPHA2 SNRPD1 TXK SLC27A3 TBCB CCNJL RALGPS2 MORC3 P2RY6 TMEM160 MMP19 SPTA1 RFC1 ADAM9 RAD51 PAX2 IFNGR2 ITM2C LRP12 POLD1 LOX KCNE4 HEPACAM2 PERP UPB1 SAMHD1 HOXA9 RORA SLBP BCL11B PIK3C3 CDK4 PRDM16 ATP1B1 SEC63 MET COL8A1 CHRDL1 HDAC2 RAB31 GPR171 TSPAN13 CCNG1 BPI BGN XPO1 SLC35A5 GGH SLC1A6 TLR8 TECPR2 RNF139 BST1 GLP2R HHLA2 EFCAB5 ALG8 LAD1 C5AR1 NKG7 SYK ST6GALNAC2 MAP2K2 NCAM1 FZD2 PLCXD2 SLC35A3 CLU EMP1 CXCR3 ZBED5 TIMP4 CXCL9 LTB KCNG2 PLCG1 CEACAM1 GMPR SFRP2 MGP PYGL SLC7A9 MX2 CD96 FOSL1 GASK1B MST1 C2orf69 STAB1 FCGR2B DENND3 CLK4 BST2 MAD2L1 CTSB ACBD3 PANK3 IL1R2 ESRP1 NCF4 LIG1 FZD1 SOX4 MIS12 TRHR APBB1 DIAPH3 RFC4 LPXN FAR2 SMARCAL1 ANK1 MCTP1 OSM CD180 COL4A2 GBA3 NEK7 ETFA TUFM MYH14 HOXB3 UQCRC1 KIF15 MED1 TNFAIP2 IL15 CCR1 RHAG NID1 SLC16A3 MTHFD1 LGR4 FCRLA PLCG2 DYNLT3 DOCK5 NEDD4L SLC16A4 NCAPD3 MRGPRF LY9 MGLL PRAM1 HSPD1 TMEM176A LGALS2 CRNKL1 EIF3E ARFIP1 CELSR1 INHBA KCNJ16 PDGFRB HNMT CRISPLD2 LEP CETN3 RETN RAMP1 CYRIA HMMR BCL6 LRRC32 TNFAIP3 TNR SMC4 WFS1 MTO1 DNASE1L3 KIF16B TLR2 CMTM2 NDST3 NLRC4 MYOCD RIPK2 GPR157 FAH FGF5 CDC25C DUSP10 TMEM100 RIN2 CFD PCBP3 HAL ARHGEF12 KRT23 RIGI FRAT2 MEIS1 GRAMD1C ARHGAP25 ICAM1 DSCAML1 IFIT2 HNF4G AKAP19 PPEF2 PDE4D CD6 SMC1A FKBP3 NDUFA5 PROS1 MLC1 CD37 COL5A1 CEBPB MC3R IFNGR1 HERC4 LIN7A ELAVL3 GALNT7 DMGDH PDGFC CDKN2AIP ILK NUP37 POU4F1 BSPRY MSH6 ERCC6L NDUFC2 FAM20C TYMS IFIT1 PLXDC2 ATP5MF TSPAN5 ELP4 APRT CXCL2 LRRC4 CENPL CCL19 P2RY2 CD1D FGD3 NDUFB9 TM6SF1 OASL MYG1 GAS1 SLC14A1 TTC19 SPINT2 PHC2 CDKN2B NDUFB10 CENPW COL16A1 NUCB1 SVIL MAP3K10 REPS2 RIMS3 PPIL4 GCH1 FANCI SLC1A3 STAT4 HOXC11 KITLG RRAGD KCTD12 VPS4B DNMT1 ARID4B DENND2D SYNGR3 FREM2 LAMP2 JUNB SOX15 RANBP1 TSPAN2 MMRN1 MCM10 ZNF467 AP1S2 CCN1 NCAPG2 F2R NOC3L EPS8L3 H1-0 AGTR1 LAMB1 VCAM1 CD2 ECM1 MBNL3 CAPG CD8B PKHD1 GAL3ST1 LGALS3 CH25H RBP5 DCC ABI3BP POLR2K OAS2 ADAMTS20 HPRT1 DUSP2 HPSE CHEK2 PCNP CD40LG TGFBR1 GXYLT2 PSMA3 DCAF15 FANCD2 PRKCH SNX13 SKA3 POLA1 HELLS FA2H ATR PSMA4 ACTG2 IGFBP5 SERPINE1 CORO2B TNFRSF1B SLC15A3 INPP5D KCTD16 TYROBP SIGLEC1 HIBCH PRC1 ARMC9 PISD NDUFS8 NDUFB2 TIPIN FEN1 MEN1 BCL3 EIF3F DSP SLC3A1 CTTN TMEM37 RLIG1 PLIN4 MFAP5 PTPRE CD19 ASPH CCNT2 CAMK2D PLD3 A1CF CD68 TRAM2 RAB21 FOSL2 PTPN22 HOXA3 SLC39A5 FN1 GLIPR1 PRIM1 ARHGAP9 SYNE2 PLS1 KCNIP4 GZMA NEIL3 DAPK1 MAPRE3 FCGR3A SBNO2 PDLIM7 ACSBG1 SLC5A10 CFTR NFKBIA NRP1 LTF SLC4A1 IL22RA1 ARID4A PNOC EMILIN2 NAA15 EPS8L1 PRELID1 RPA2 TIAM2 BIRC5 SELE TRPC1 DNAJA3 MAP1S HGS IRX3 PAWR ENPEP PAX5 CDK14 JUP RNF150 PCSK5 HOXB2 DHX58 MTNAP1 FXYD2 TCN1 POU4F2 DIPK2A DACT1 CDK2 SH3BGRL2 TIMP2 PTX3 SV2A RAB26 LRP1 SGPP2 CDKN1A PRF1 TAGLN APP PTPRC COL1A1 CCDC80 SMC3 NME1 CSPG4 SLC36A1 MEGF9 SEPTIN6 FAP LIF AP2M1 SLC38A1 SAC3D1 TMEM106C PBX1 MATK UBR1 LGALS1 DLL1 NDFIP2 MAP7D2 CDC45 DTYMK PRKACB EIF4H GOLPH3L BMP2 HJURP ALOX5 GRN HIBADH COL12A1 SACK1D NFE2 RBP7 MXRA5 FUCA1 PSRC1 CD300LF GREM1 ACADM GPR82 ELANE NOS1AP PPBP ASPM CCL5 CCNL2 USH2A PRRX1 CAPS2 GFRA1 COL6A2 GZMK CENPE ZBTB41 PID1 NR1I2 CLEC12A CAPN1 STXBP2 MCM2 MCM4 CXCL8 OSBPL10 COL8A2 HLX S100A8 KLF13 PLBD1 MUC15 ACTL6A DLD SKP2 NUP88 RFC2 GMNN TTC7B OTULINL MFAP3L ACAP2 CENPH ACHE LTBR TACSTD2 SDC2 RBBP8 TNFRSF17 ATF3 TAAR2 CREB5 TRIM15 CLDN8 PGM5 GAB1 DPYSL3 EHHADH MMP12 SLC4A7 TMEM144 BBOX1 TC2N DNA2 MAFF THBS1 ZFAND6 NKX2-3 SPNS1 POLA2 PSD FOXM1 SLC5A7 NDUFAB1 COL14A1 NDUFA3 TRIM10 RASGRP2 ARRB2 F5 TSN SH2D2A CSF2 PPP1R16B TNFSF14 OR1G1 MAPK6 ADAMTSL2 CHCHD3 NCAPG PLA2G2D CHRM2 ZEB1 TRIM17 BEST1 MEF2A TMEM140 CTR9 RCN2 TCF4 IL7R RFC5 KIT PSMB8 IGFBP7 EED BIN2 CD3G COX5B MAP1B MCM5 ARHGAP4 LTB4R TM4SF5 CSGALNACT1 PLD4 BZW1 RELB GPR132 IMPG2 LCP1 FBL GNAZ GABBR1 VGLL3 FCGR1A MYBL1 POT1 ST14 SNX17 CARD10 BCAP31 ACE BIRC3 GRM5 BLNK FOXO4 PSMD3 ZNF608 VAV1 TUT1 UBE2S MLF2 CAV2 IL6R LAMB2 POF1B CMTM8 LSM3 ITSN2 ARMC1 PLAUR ZWINT EMP2 CLK1 CLEC4D CDH1 BTG2 COL6A3 MCTS1 TRPM4 EPHB2 KIF26A LAMP3 TCF15 CFP SYNJ1 DNAJC9 ADSL PDE5A PUS7 TREM2 AEBP2 TSEN34 RBM38 CCNF RASSF6 SLC10A2 RAB33B CHUK NRP2 MTMR8 CREBZF PLP1 MYO1F NUP35 SEPTIN5 IL10 TRAF1 ATP5F1D ALDH1A3 RBL1 RFC3 OR2W1 TMPRSS3 NDUFB7 MPL E4F1 MSC GNG10 CDKN2A EBI3 TMEM176B GNG7 HOXB7 CD1E ACAT1 ESM1 ATP9A SYCP1 TTYH3 BNIP2 C7 FIRRM APLP1 CTSG CD3E TNFRSF9 C2 MYOZ2 GPR37 NUP155 PDE4B ANO10 TMEM218 PKP3 CDKN1B BASP1 GP1BA SCAND1 LAMA2 ARAP3 RNF186 DNAAF10 CLSPN GAA TBC1D8 NEDD4 NCKAP1L CDKN2C TMOD2 G0S2 SEMA4A CXCR4 HBZ ZNF234 SPAST CXCR2 MNDA CD302 CSMD1 FCRL1 SERPINB2 DUSP6 TTYH2 ENG PRKDC NID2 ZFYVE16 GRINA TRA2B NLRC3 TMEM71 POLR2I OR2C3 ST18 KNTC1 EIF2S2 CA2 CD58 CX3CR1 PRKCD LYN HS3ST3B1 PNPLA8 EPB41L3 CCT6A UPF3B ATP5F1C SLC30A10 TIMP3 CD151 ADAM12 SIRPB2 BPGM COPE CD72 MSH2 TXNDC15 PTGFRN TNFSF11 SESN3 CD83 LTA NPTN TMX1 PTPRK PRIM2 VRK1 SERPINB9 GSPT1 DSE SEC24B CARD11 RAN SLC8A1 HOXA2 SOD2 CKAP2 KCTD15 PTPRCAP MED23 TFEC GIMAP7 ZNF205 PLXND1 FBXO5 P2RX1 SLC22A15 ITGA5 ELP3 PLEKHF1 S1PR1 OSTM1 ATF2 F3 MSR1 SRD5A3 TFF3 ACTN1 NOX4
